Paper: PMC11803118
Source: Rummagene, which extracts columns of genes from supplementary tables. Genes are given as human symbols even where the study used another organism, and not in the table's order.

Column: 41467_2025_56669_MOESM3_ESM.xlsx-Supplementary_Data_1-Gene_refGene
Genes (2193): A1CF, A4GALT, AADAT, ABCA1, ABCA4, ABCA6, ABCA7, ABCA9, ABCB11, ABCB6, ABCC1, ABCC4, ABCC6, ABCF1, ABCG2, ABCG8, ABHD12, ABHD16A, ABHD17C, ABI2, ABO, ABRAXAS2, ABT1, ACACB, ACAP1, ACBD4, ACHE, ACKR1, ACKR2, ACMSD, ACOX2, ACOXL, ACSL1, ACSL5, ACSL6, ACTL6B, ACTN1, ACVR1C, ACVR2A, ACVRL1, ADAM15, ADAMTS10, ADAMTS7, ADAMTSL4, ADCK1, ADCY3, ADCY5, ADCY9, ADGRB2, ADGRF5, ADGRL2, ADGRV1, ADH1B, ADH1C, ADH4, ADISSP, ADK, ADRB1, AFF1, AFF3, AGBL2, AGBL4, AGER, AGO2, AGPAT1, AGPAT4, AGPAT5, AGT, AHI1, AHSG, AIF1, AIG1, AIP, AK1, AK5, AK9, AKAP13, AKNA, AKR1C4, AKT1, ALB, ALDH18A1, ALDOA, ALG9, ALMS1, AMFR, AMZ2, ANAPC10, ANAPC4, ANAPC7, ANGPTL4, ANK1, ANKDD1B, ANKFY1, ANKH, ANKRD11, ANKRD13A, ANKRD17, ANKRD27, ANKRD31, ANKRD33B, ANKRD36, ANKRD36C, ANKRD55, ANKS1A, ANO5, ANP32B, ANTXR2, AOPEP, AP1M1, AP1M2, AP3B1, AP4E1, APBB1IP, APH1B, APIP, APLF, APOB, APOBR, APOC1, APOE, APOH, APOL3, APOLD1, APOM, AQP9, ARAP1, ARFGEF2, ARGLU1, ARHGAP10, ARHGAP15, ARHGAP23, ARHGAP24, ARHGAP25, ARHGAP27, ARHGAP42, ARHGAP45, ARHGEF18, ARHGEF26, ARHGEF3, ARHGEF40, ARID1A, ARID1B, ARID5A, ARID5B, ARK2N, ARL15, ARL17B, ARMC2, ARNT, ARPC1B, ARPC2, ARRDC2, ARVCF, ASAP3, ASB2, ASH1L, ASTL, ASXL1, ASXL2, ATAD2B, ATAT1, ATF6, ATF6B, ATG101, ATG14, ATG4D, ATG7, ATP11A, ATP13A1, ATP1B2, ATP2B4, ATP4A, ATP6V0A1, ATP6V0D1, ATP6V1B1, ATP6V1B2, ATP8B4, ATP9A, ATR, ATRN, ATXN1, ATXN1L, ATXN2, ATXN7L2, AUH, AVP, AXIN1, B4GALNT3, B4GALNT4, BABAM2, BACH2, BAG3, BAG4, BAG6, BAHD1, BAK1, BANK1, BAX, BAZ2A, BAZ2B, BBS7, BBX, BCAM, BCAR3, BCAS3, BCL11A, BCL2, BCL2L1, BCL2L11, BCL2L13, BCL3, BCL7A, BCL7B, BCL7C, BDNF, BEND3, BICC1, BICRAL, BID, BLK, BLTP1, BMAL1, BMERB1, BMP5, BMP6, BMP8A, BMPR2, BNC2, BOK, BORCS5, BPIFB4, BRAP, BRD10, BRD3, BRD3OS, BRD4, BRDT, BRF1, BRWD1, BSN, BST1, BSX, BTBD1, BTBD7, BTBD8, BTBD9, BTD, BTN2A2, BTN3A1, BTN3A2, BTN3A3, BUB1, BUD13, C11orf21, C11orf65, C12orf42, C1QTNF6, C1orf185, C1orf21, C1orf52, C2, C6, C6orf136, C6orf15, C7, C8orf74, CA5A, CABCOCO1, CABLES1, CABP1, CACNA1C, CACNA1D, CACNA1H, CACNA1S, CACNB2, CADM1, CADM2, CALCRL, CALD1, CALN1, CALR, CAMKMT, CAMKV, CAMTA1, CAPN12, CAPN15, CAPN3, CAPZA2, CARF, CARMIL1, CARS2, CASP8, CASR, CASS4, CASZ1, CBFA2T2, CBFB, CBL, CBX1, CC2D2A, CCBE1, CCDC102A, CCDC12, CCDC125, CCDC126, CCDC141, CCDC171, CCDC18, CCDC192, CCDC85A, CCDC92, CCDC97, CCHCR1, CCM2, CCN3, CCND2, CCND3, CCNE1, CCR6, CCR7, CD109, CD177, CD200, CD247, CD300LF, CD300LG, CD320, CD33, CD36, CD69, CD82, CD86, CDAN1, CDC16, CDC25C, CDC42EP2, CDC42SE2, CDH13, CDH8, CDK17, CDK6, CDKAL1, CDKN2A, CDKN2C, CEBPD, CEBPE, CELF1, CELSR2, CENPP, CEP112, CEP120, CEP128, CEP152, CEP164, CEP68, CEP85L, CEP89, CERKL, CERS4, CERS6, CERT1, CES4A, CES5A, CETP, CFAP251, CFAP43, CFAP58, CFAP74, CFAP92, CFB, CFDP1, CGA, CGGBP1, CHCHD6, CHD2, CHD3, CHD6, CHD7, CHD9, CHDH, CHEK2, CHERP, CHLSN, CHMP1A, CHP1, CHPF2, CHRM4, CHRNB3, CHSY1, CIAO2A, CIC, CIITA, CIMAP1A, CIMAP1B, CINP, CKAP5, CKM, CLC, CLCN6, CLCNKA, CLCNKB, CLDN14, CLDN8, CLEC16A, CLEC4M, CLIP1, CLNK, CLPTM1L, CLTC, CLYBL, CMC1, CMIP, CMKLR1, CMTM6, CMYA5, CNEP1R1, CNIH3, CNN2, CNNM2, CNNM4, CNOT8, CNPY3-GNMT, CNTLN, CNTN2, COA7, COBL, COBLL1, COG6, COL11A1, COL11A2, COL18A1, COL21A1, COL25A1, COL4A1, COL4A2, COL7A1, COLEC10, COLEC11, COMMD1, COMMD7, COPG1, COPS2, COPS3, COQ8A, COX8A, CPA5, CPEB4, CPLX1, CPNE4, CPS1, CR1, CR1L, CRBN, CREB1, CREB5, CREG2, CRK, CRY2, CRYBA1, CSAD, CSF1, CSF2RB, CSF3R, CSK, CSNK1G1, CSNK1G2, CSNK1G3, CSNK2B, CSRNP1, CSRP3, CSTPP1, CTC1, CTDP1, CTIF, CTRB2, CTSS, CTSW, CTXND1, CTXND2, CUBN, CUX1, CUX2, CWF19L1, CX3CR1, CXCL12, CXCL6, CXCR2, CYB561D1, CYP2C18, CYP2R1, CYRIB, CYTH1, D2HGDH, DAB2, DACH1, DAG1, DAP3, DARS1, DBH, DCAF7, DCDC1, DCDC2, DCLK2, DCPS, DCST2, DDB2, DDC, DDO, DDR1, DDX17, DDX18, DDX31, DDX42, DEMA1, DENND2B, DENND4A, DEPDC5, DGKB, DGKD, DHODH, DHRS12, DHRS9, DHX16, DHX30, DHX38, DHX40, DHX8, DIABLO, DIO1, DIP2B, DIPK1A, DIS3L, DLEC1, DLG2, DLG4, DLG5, DMWD, DNAAF11, DNAH10, DNAH11, DNAH14, DNAH7, DNAI4, DNAJA4, DNAJC1, DNAJC13, DNAJC24, DNAJC27, DNAJC5G, DNM2, DNM3, DNMT3A, DOCK10, DOCK3, DOCK6, DOCK7, DOCK8, DOK6, DOK7, DOT1L, DPEP1, DPP8, DPY19L4, DPYSL5, DR1, DRC3, DRG1, DSCAML1, DSTYK, DTHD1, DTX3L, DUOX2, DUSP1, DYM, DYRK1A, E2F2, E2F3, E2F7, E2F8, EBF1, EBF2, EBPL, ECE1, ECPAS, EDN3, EEFSEC, EFCAB13, EFCAB5, EFCAB8, EFCC1, EFEMP2, EFHC1, EFHD1, EFL1, EFNA5, EFNB3, EFR3B, EGF, EGFR, EGLN1, EHBP1, EHBP1L1, EHD3, EHD4, EHMT2, EIF2AK4, EIF2B3, EIF3J, EIF4G3, EIF6, ELAVL1, ELF1, ELL, ELL2, ELMO1, EMID1, EML6, ENG, ENPP3, ENSA, ENTPD6, ENTREP3, EPB41L5, EPHB2, EPS15, EPS15L1, ERAL1, ERBB2, ERC2, ERG, ERH, ERI1, ERLIN1, ERVW-1, ESR1, ESR2, ETFA, ETS1, ETV5, EVI5, EXOC2, EXOC3, EXOC3L4, EXOSC9, EXT1, EYA2, F11, F2R, FADS1, FADS2, FADS3, FAF1, FAIM2, FAM114A1, FAM117B, FAM13A, FAM174C, FAM177A1, FAM178B, FAM222B, FAM227B, FAM53B, FAM89A, FANCA, FARP2, FBLN1, FBLN7, FBN1, FBN2, FBP2, FBRSL1, FBXL17, FBXL20, FBXO7, FBXW4, FCER1G, FCGR2B, FCGRT, FCHO2, FCHSD2, FCSK, FDFT1, FEN1, FES, FGB, FGD5, FGD6, FGF11, FGFR4, FHIP1B, FHIT, FHL5, FHOD3, FIG4, FKBP5, FLACC1, FLI1, FLOT2, FLT3, FLT3LG, FLVCR1, FMN1, FN1, FNBP1L, FNBP4, FNDC1, FNDC3B, FNIP1, FOLH1, FOXA3, FOXM1, FOXO1, FOXO3, FOXP1, FPGS, FPR3, FRAT2, FRK, FRMD4A, FRMD5, FRMD8, FSD2, FTO, FUBP1, FUCA1, FURIN, FUT2, FUT3, FUT6, FUT8, FXR2, FYCO1, G6PC2, GABBR1, GABPB1, GAL3ST4, GALNT2, GALNT5, GALNT8, GANAB, GARRE1, GART, GAS6, GATA2, GATA3, GATA4, GATA5, GATAD2A, GBF1, GC, GCK, GCKR, GCSAML, GDF2, GDF7, GEM, GFI1B, GFOD2, GGT1, GGT5, GGT7, GIGYF1, GIGYF2, GIMAP6, GINS1, GIPC2, GIPR, GK5, GKAP1, GLB1, GLB1L, GLCCI1, GLCE, GLDC, GLIS3, GLRX5, GLS2, GLTPD2, GLYR1, GMCL1, GMDS, GMPR, GNA11, GNA12, GNAI2, GNAI3, GNAQ, GNAS, GNB2, GNG12, GNL1, GOLGB1, GOLM2, GOLPH3L, GON4L, GOSR2, GOT1, GPAM, GPLD1, GPN3, GPR19, GPR35, GPRC5A, GPSM1, GPT, GPX5, GPX6, GRAMD2A, GRB10, GRB7, GRK5, GSDMB, GSDME, GSE1, GSK3B, GSS, GSTA1, GSTA2, GSTM1, GTF2B, GTF2H3, GTPBP1, GUCY1A1, GUSB, GYPA, GYPB, GYPC, H1-5, H1-8, H2AZ2, H3C3, H4C13, H4C3, H4C4, HACD1, HADHA, HAPLN4, HBM, HCLS1, HCN4, HDAC5, HDAC7, HDAC9, HDGF, HDGFL2, HDLBP, HECTD4, HEMGN, HERC1, HFE, HGFAC, HHIPL1, HIC1, HIP1R, HIVEP2, HIVEP3, HK1, HLA-A, HLA-B, HLA-C, HLA-DMB, HLA-DPB1, HLA-DQA1, HLA-DQB1, HLA-DRA, HLA-DRB1, HLA-E, HLA-G, HLF, HMGA1, HMGCR, HMGN4, HNF1A, HNF1B, HNF4A, HORMAD2, HOXC4, HOXD11, HPCAL1, HPR, HPSE2, HPX, HS6ST3, HSD17B13, HSD17B14, HSF1, HSF2BP, HSPA4, HSPG2, HTR1F, HTR4, HTT, HVCN1, HYDIN, HYKK, HYOU1, IBSP, ICAM5, IDE, IDI1, IFFO1, IFI35, IFITM2, IFITM3, IFT38, IFT57, IFT81, IGF1R, IGF2BP1, IGF2BP2, IGF2R, IKBKE, IKZF1, IKZF2, IKZF3, IL13, IL17RA, IL19, IL1R1, IL2RA, IL2RB, IL4R, IL6R, ILDR1, ILRUN, INHBC, INO80, INPP5D, INPP5E, INS-IGF2, INSL4, INSL6, INSR, IP6K1, IP6K3, IPO9, IQCH, IQCK, IQGAP1, IQGAP2, IRAG1, IRAK2, IREB2, IRF1, IRF4, IRF8, IRS2, IST1, ITCH, ITGA1, ITGA2B, ITGA4, ITGA9, ITGAX, ITGB3, ITGB6, ITIH4, ITK, ITPK1, ITPR1, ITPRIPL1, ITSN1, ITSN2, JAK1, JAK2, JAML, JAZF1, JCAD, JMJD1C, JPH2, KALRN, KANSL1, KAT2B, KAT5, KCNH7, KCNJ11, KCNK3, KCNK6, KCNMB3, KCNN4, KCNQ1, KCTD10, KCTD20, KCTD5, KDELR2, KDF1, KDM2A, KDM2B, KDM3B, KDM4C, KDM6B, KIAA1217, KIAA1614, KIAA1755, KIAA2012, KIF13B, KIF17, KIF1B, KIF27, KIFC1, KITLG, KLB, KLC3, KLF1, KLF10, KLF12, KLF16, KLF3, KLHL18, KLHL26, KLHL29, KLHL3, KLHL32, KLHL42, KLK3, KLRC1, KNTC1, KPNA1, KPNA2, KPNA7, KYNU, L2HGDH, L3MBTL3, LAMB2, LAPTM5, LARP4, LARP4B, LDAH, LEMD2, LEPR, LEPROT, LETM2, LGALS3, LGR4, LILRB5, LIMA1, LIN52, LINC02210-CRHR1, LINGO1, LINGO2, LIPA, LIPC, LIPG, LIPH, LITAF, LMO2, LOC102723996, LPA, LPAR1, LPCAT3, LPL, LPP, LPXN, LRFN2, LRIG1, LRP2, LRP4, LRRC10B, LRRC14, LRRC34, LRRC36, LRRC47, LSM1, LSM2, LSM4, LSP1, LTA, LTAP1, LTBP3, LTBP4, LTBR, LUC7L, LY6G6F-LY6G6D, LY9, LY96, LYL1, LYST, LYZ, LZTFL1, M6PR, MACF1, MACO1, MAD1L1, MADD, MAFF, MAFK, MAGI2, MAGI3, MAML3, MAMSTR, MANBA, MANEAL, MAP1S, MAP2K5, MAP2K6, MAP2K7, MAP3K14, MAP3K5, MAP4, MAP4K2, MAP4K5, MAP6D1, MAPK10, MAPK4, MAPKAP1, MAPKAPK5, MAPT, MARCHF8, MARCHF9, MARK3, MARK4, MAST2, MAST3, MAST4, MAT2A, MATN4, MBD5, MCM4, MCM6, MCUB, MECOM, MED1, MED12L, MED13L, MED24, MEF2A, MEF2C, MEGF11, MEGF9, MEI1, MEIKIN, MEIOC, MEIS1, MEMO1, MERTK, METAP1D, METRNL, MFHAS1, MFN2, MFSD2B, MGA, MICA, MICAL2, MICAL3, MIDEAS, MINDY2, MINK1, MITF, MLC1, MLEC, MLLT10, MLXIP, MLXIPL, MMAA, MMP7, MMUT, MN1, MPHOSPH9, MPL, MPRIP, MPST, MRC1, MRC2, MROH1, MRPS21, MRTFA, MS4A3, MS4A4A, MSANTD1, MSI2, MSL2, MSRA, MTDH, MTHFD2L, MTHFR, MTMR3, MTNR1B, MTRFR, MTSS2, MTX1, MTX2, MUC1, MUC16, MUC17, MUC22, MUTYH, MYB, MYBPC3, MYCT1, MYH10, MYH11, MYH16, MYH6, MYH7B, MYH9, MYLIP, MYMK, MYNN, MYO16, MYO18A, MYO1B, MYO1G, MYO1H, MYO5B, MYO9A, MYO9B, MYPN, MYRF, N4BP2L1, NAA25, NAA38, NAALAD2, NACC1, NAP1L4, NASP, NBEAL1, NBEAL2, NBPF3, NCAN, NCK1, NCKAP5, NCOA1, NCOA6, NCOA7, NCOR1, NCOR2, NDFIP1, NDOR1, NDUFA5, NDUFAF6, NEB, NEGR1, NEK10, NEK6, NELFE, NEO1, NEU1, NF1, NFASC, NFAT5, NFATC1, NFATC2, NFATC3, NFE2, NFE2L2, NFIA, NFIC, NFKB1, NFKBIA, NFKBIL1, NGEF, NHEJ1, NHERF2, NIBAN2, NINJ2, NINL, NKPD1, NKX2-3, NLRC3, NLRC5, NLRP3, NME7, NMT1, NOA1, NOB1, NOL4L, NOS1AP, NOS3, NOSTRIN, NOTCH3, NOTCH4, NOX4, NPAT, NPC1, NPC1L1, NPEPPS, NPR1, NPR3, NPRL3, NR1H3, NR1I2, NR5A2, NRBF2, NRBP1, NREP, NRF1, NRG1, NRG4, NRIP1, NRROS, NRXN1, NRXN3, NSD1, NSF, NSMAF, NSRP1, NSUN3, NT5C2, NT5C3A, NT5DC1, NUCB1, NUCKS1, NUDC, NUP205, NUP37, NUP88, NXPE3, NXPH4, NYNRIN, OAS2, OAZ2, ODAD2, OPA3, OPRL1, OPTN, OR12D3, OR13C8, OR14J1, OR2B2, OR2J3, OR4C15, OR51E2, OR5D18, OR8H2, OSBP2, OSBPL6, OSBPL7, OSBPL9, OSER1, OSMR, OTUD4, OVOL1, OXSR1, P4HA2, P4HTM, PACC1, PACS2, PACSIN1, PACSIN2, PAFAH1B2, PAK2, PALLD, PALM2AKAP2, PAN3, PANX1, PAQR5, PARN, PARP10, PARP6, PARP9, PATJ, PAX8, PBRM1, PBX2, PBX3, PBX4, PCCB, PCK1, PCLAF, PCNT, PCNX3, PCSK7, PCSK9, PDCD11, PDCD5, PDCL2, PDE10A, PDE1A, PDE1C, PDE3A, PDE3B, PDE4D, PDE5A, PDE7B, PDE8A, PDE8B, PDGFRB, PDHB, PDIA5, PDILT, PDLIM2, PDLIM5, PDXDC1, PDZRN4, PEMT, PEPD, PER3, PEX12, PFAS, PFKM, PGBD1, PGM2L1, PGPEP1, PGPEP1L, PGS1, PHACTR1, PHAF1, PHB1, PHF20, PHGDH, PHLPP1, PHLPP2, PHTF2, PIBF1, PICALM, PIDD1, PIGL, PIGU, PIGV, PIK3CA, PIK3CD, PIK3R1, PILRA, PIM1, PINX1, PIP5K1A, PIP5K1B, PITPNC1, PITPNM2, PKD1, PKD1L3, PKD2L2, PKHD1, PKIB, PKLR, PKN2, PKN3, PLA2G12A, PLA2G12B, PLA2G3, PLA2G4F, PLA2G6, PLAGL1, PLAUR, PLCB1, PLCB3, PLCD4, PLCE1, PLCL2, PLD1, PLEC, PLEKHA6, PLEKHG1, PLEKHH2, PLG, PLIN4, PLPPR3, PLS1, PLXNB2, PLXNC1, PLXND1, PM20D1, PMPCA, PMS1, PNKD, PNPLA1, PNPLA3, PNPLA7, POC5, POGLUT3, POLK, POLR1G, POLR3H, POM121C, POU2AF1, POU2F1, POU2F2, PPA2, PPARA, PPARD, PPARG, PPARGC1A, PPCDC, PPIB, PPM1E, PPM1J, PPP1R36, PPP1R37, PPP2R3A, PPP2R5A, PPP4R4, PPP5C, PPP6R1, PPP6R2, PRDM11, PRDM16, PRDM6, PREX1, PRG3, PRICKLE4, PRIM1, PRKAB1, PRKAG2, PRKAR1A, PRKAR1B, PRKAR2A, PRKAR2B, PRKCE, PRKDC, PRMT2IP, PROS1, PROX1, PRR12, PRRC2A, PRRC2C, PRRG2, PRSS16, PRTFDC1, PSD4, PSKH1, PSMA1, PSMB5, PSMB8, PSMD3, PSORS1C1, PSTPIP1, PSTPIP2, PTBP1, PTBP2, PTGES3, PTGFRN, PTGR1, PTPN11, PTPN13, PTPN22, PTPN9, PTPRC, PTPRF, PTPRJ, PTTG1IP, PVR, PXK, QRICH1, QSOX2, R3HDM1, R3HDM2, RAB10, RAB11B, RAB3B, RAB3GAP1, RAB5C, RAB7A, RAB8A, RABGAP1, RABGEF1, RAC1, RAD50, RAD51AP1, RAD51B, RAD54L2, RAF1, RAI1, RALB, RALGAPA1, RALY, RANGAP1, RAP1GAP2, RAPGEF6, RAPGEFL1, RAPH1, RAPSN, RARB, RASA2, RASA3, RASIP1, RASSF3, RASSF5, RAVER1, RAVER2, RBBP5, RBL2, RBM34, RBM39, RBM47, RBM5, RBM6, RBMS1, RBPMS, RC3H2, RCBTB1, RCC1L, RCCD1, RCL1, RCOR1, REEP3, RELN, RERE, REST, REXO2, RFT1, RFTN2, RFX8, RGL3, RGS14, RGS6, RHOA, RHOC, RHOT2, RIN3, RIPOR2, RMC1, RMI1, RMND5A, RNF144B, RNF145, RNF185, RNF207, RNF213, RNF215, RNF39, RNF5, RNLS, RNPEPL1, RORA, RORC, RP1L1, RPA2, RPAIN, RPAP2, RPH3A, RPL24, RPN1, RPRD2, RPRML, RPS10-NUDT3, RPS6KA1, RPS6KA5, RRAS, RRAS2, RREB1, RRM1, RRP12, RSBN1, RSBN1L, RSPH6A, RSPO3, RSPRY1, RSRP1, RSU1, RTF1, RTN4, RUFY4, RUNX1, RUNX2, RUNX3, RYK, S100Z, S1PR2, S1PR3, S1PR4, SACK1F, SAE1, SALL1, SAMD9, SANBR, SART1, SBF2, SBNO1, SCAI, SCAMP1, SCAMP2, SCAND3, SCARB1, SCD5, SCGN, SCML4, SCN2A, SCP2, SCUBE2, SDCCAG8, SEC14L2, SECISBP2L, SEMA4A, SEMA6D, SEMA7A, SENP1, SEPTIN2, SEPTIN9, SERPINA1, SERPINB13, SESN1, SETBP1, SETD1A, SETD2, SEZ6, SFI1, SFMBT1, SGCD, SGCZ, SGK1, SGSM2, SH2B1, SH2B3, SH2D3C, SH3TC2, SH3YL1, SHARPIN, SHC1, SHLD1, SHROOM3, SIK2, SIK3, SIN3A, SIPA1, SIPA1L1, SIRAL1, SIRPB1, SIRT1, SIRT3, SKAP1, SKI, SKIC2, SLC10A6, SLC12A2, SLC12A3, SLC12A7, SLC14A1, SLC14A2, SLC15A2, SLC16A10, SLC16A3, SLC16A9, SLC17A1, SLC17A2, SLC17A3, SLC17A4, SLC20A2, SLC22A1, SLC22A11, SLC22A14, SLC22A2, SLC22A3, SLC22A4, SLC22A5, SLC22A7, SLC23A2, SLC24A3, SLC25A12, SLC25A17, SLC25A28, SLC25A37, SLC25A40, SLC27A2, SLC2A1, SLC2A2, SLC2A4, SLC2A4RG, SLC2A6, SLC2A9, SLC30A10, SLC30A3, SLC30A8, SLC34A1, SLC35A1, SLC35D1, SLC35F1, SLC38A3, SLC39A4, SLC39A8, SLC44A4, SLC45A4, SLC47A1, SLC49A4, SLC4A1, SLC4A10, SLC4A7, SLC4A8, SLC5A1, SLC66A1, SLC67A1, SLC68A1, SLC6A13, SLC6A9, SLC7A1, SLC7A5, SLC7A9, SLC9A2, SLC9A4, SLC9A5, SLC9B1, SLC9D1, SLCO1B1, SLCO1B3-SLCO1B7, SLCO1C1, SLX4IP, SMAD3, SMAD7, SMARCC1, SMARCD3, SMG6, SMIM1, SMIM19, SMOC2, SMOX, SMTNL2, SND1, SNED1, SNRPC, SNTG1, SNX10, SNX11, SNX13, SNX17, SNX2, SNX8, SORCS3, SORL1, SOX6, SP1, SP4, SPAG17, SPAG5, SPATA13, SPATA6, SPATS2L, SPDYE3, SPECC1, SPEG, SPG11, SPI1, SPIC, SPIDR, SPINT3, SPINT4, SPIRE2, SPON1, SPRED2, SPSB1, SPTA1, SPTLC2, SPTY2D1, SQOR, SREBF1, SRP14, SRP54, SRPK1, SRR, SS18, SSBP3, SSH2, ST3GAL1, ST3GAL4, ST6GAL1, ST7L, STAB1, STAC2, STAG1, STARD13, STARD3, STARD3NL, STARD9, STAT6, STMP1, STN1, STON2, STX1B, STXBP4, STXBP5L, STXBP6, SUFU, SUGCT, SUGP1, SUGP2, SULF2, SULT1A2, SUPT3H, SUSD1, SUSD6, SV2C, SVIL, SWAP70, SYCE2, SYK, SYN2, SYNDIG1, SYT11, SYT3, SZRD1, TADA2A, TAF13, TAF4B, TAL1, TAOK1, TAP2, TAPBP, TBC1D1, TBC1D10B, TBC1D2B, TBC1D4, TBCD, TBKBP1, TBL1XR1, TBL2, TBX5, TBX6, TCEA2, TCF7L1, TCF7L2, TCN1, TCN2, TCTN1, TCTN3, TECPR2, TEF, TERT, TESK2, TET2, TEX10, TEX14, TF, TFAP2B, TFAP4, TFCP2L1, TFDP2, TFEB, TFEC, TFR2, TFRC, TG, TGDS, TGFB2, TGFBR3, THADA, THEMIS2, THOP1, THPO, THRB, TIGAR, TIMD4, TKT, TLE1, TLE3, TLE4, TM4SF4, TM6SF2, TMC4, TMC6, TMCC1, TMCC2, TMCC3, TMEM108, TMEM116, TMEM131, TMEM147, TMEM151B, TMEM156, TMEM161B, TMEM176B, TMEM219, TMEM236, TMEM25, TMEM255B, TMEM258, TMOD1, TMPRSS11E, TMPRSS6, TNF, TNFAIP8, TNFRSF10C, TNFRSF11A, TNFRSF13B, TNFRSF14, TNFRSF1A, TNFSF12, TNFSF13B, TNIP1, TNK2, TNKS, TNPO1, TNRC6A, TNRC6B, TNXB, TOP2A, TOR1B, TOX2, TP53, TP53BP1, TPM4, TPPP, TRABD, TRAF3, TRAFD1, TRAP1, TRAPPC8, TRAPPC9, TRERF1, TRIB2, TRIM10, TRIM14, TRIM15, TRIM26, TRIM37, TRIM38, TRIM46, TRIM48, TRIM49D2, TRIM5, TRIM54, TRIM58, TRIM6-TRIM34, TRIM66, TRMT1, TRPC1, TRPC4AP, TRPM7, TRPS1, TRRAP, TSHR, TSNAXIP1, TSPAN14, TSPAN9, TSPO, TSPOAP1, TTC19, TTC28, TTC39A, TTC39B, TTL, TTLL4, TTLL6, TTLL9, TTN, TTR, TUBA1C, TUBB1, TUBD1, TYK2, TYMS, TYW1B, UBA52, UBAC2, UBASH3B, UBE2E2, UBE2E3, UBE2L3, UBE2N, UBE2Q2, UBE2W, UBQLN4, UBR1, UBXN2A, UGGT2, UGT2B15, UGT3A2, UHRF1, UHRF2, ULK2, ULK4, UMOD, UNC119B, UNC79, UPF3A, UQCC5, USP1, USP15, USP28, USP30, USP34, USP37, USP4, USP48, USP50, USP7, VAC14, VAPB, VARS1, VASP, VAV1, VAV3, VDR, VIL1, VLDLR, VMP1, VPS13A, VPS13B, VPS39, VPS9D1, VSIR, VSTM4, VTN, VWA8, WASHC2C, WASHC3, WBP1L, WDPCP, WDR11, WDR12, WDR20, WDR47, WDR72, WDR81, WDR83, WDR97, WFS1, WIPF1, WIPI2, WNK1, WNK4, WNT2B, WNT3, WT1, WWP1, WWP2, XKR6, XKR7, XPO1, XPO7, XYLB, YDJC, YEATS4, YKT6, YLPM1, YWHAB, YY1AP1, ZAP70, ZBTB10, ZBTB16, ZBTB20, ZBTB24, ZBTB3, ZBTB38, ZBTB40, ZBTB47, ZBTB7A, ZBTB7B, ZBTB7C, ZBTB9, ZC3H3, ZC3H4, ZC3H7B, ZC3HC1, ZCCHC2, ZCCHC8, ZCWPW1, ZCWPW2, ZDHHC18, ZFAT, ZFHX3, ZFP36L2, ZFPM1, ZFPM2, ZFR, ZFYVE26, ZFYVE9, ZGPAT, ZKSCAN3, ZKSCAN4, ZKSCAN5, ZKSCAN8, ZMAT5, ZMIZ1, ZMIZ2, ZMYM2, ZNF106, ZNF14, ZNF23, ZNF234, ZNF251, ZNF285, ZNF287, ZNF292, ZNF3, ZNF322, ZNF341, ZNF365, ZNF366, ZNF383, ZNF391, ZNF398, ZNF423, ZNF486, ZNF512, ZNF516, ZNF594, ZNF638, ZNF652, ZNF664-RFLNA, ZNF683, ZNF76, ZNF800, ZNF821, ZNF827, ZNF90, ZNFX1, ZNG1A, ZNRF3, ZPR1, ZRANB3, ZSCAN25, ZSCAN31, ZSWIM7, ZYG11B

Column: 41467_2025_56669_MOESM3_ESM.xlsx-Supplementary_Data_2-Gene_refGene
Genes (147): ABCA1, ABCA6, ABCB6, ABCB9, ABCG2, ABCG8, ABO, ACSL6, AFF1, AKNA, ALS2, ANGPTL4, ANKDD1B, ANKRD31, AP1M2, APOB, APOE, ATXN2, BABAM2, BACH2, BAG6, BCL2, BCL7B, BTN3A2, CARMIL1, CASZ1, CD300LG, CD69, CDK6, CEBPE, CELSR2, CEP164, CLEC16A, COBLL1, CTLA4, CUX2, CYP2R1, DGKD, DHODH, DLG5, DNAJC5, DNM2, DOCK7, ERBB2, ERLIN1, EXOC3L4, FADS2, FLT3, FNIP1, FTO, FUT2, GALNT2, GATAD2A, GCKR, GGT1, GSDMB, H1-5, H3C3, HDAC5, HECTD4, HLA-DMB, HLA-DPB1, HNF1A, IGF2BP2, IKZF3, IL33R, IRF8, JMJD1C, KCNK3, KLK3, KMT2E, LDAH, LDLR, LIPH, LPL, LPP, LSP1, MAGI3, MAP2K6, MAPT, MFHAS1, MPHOSPH9, MROH2A, MYO5B, NCAM2, NENF, NKPD1, NOS3, NPC1L1, NRM, NUP93, P4HA2, PALM2AKAP2, PARD3B, PBX4, PCSK9, PDE3B, PGS1, PLCB1, PLCB3, PLTP, PNPLA3, POLK, PPP1R18, PRSS16, PSMD3, PTPN11, PTPN22, RAD50, REEP3, RPH3A, RPN1, SH2B3, SIK3, SLC17A1, SLC17A3, SLC30A3, SLC44A4, SLC67A1, SLC7A1, SLCO1B1, SPATA13, SPI1, STAT4, SUGP1, SUGP2, SYN2, TAP2, TCF7L2, TIMD4, TLR3, TM6SF2, TMPRSS6, TP53, TRIM10, ULK4, UMAD1, VAV3, VWA7, WHR1, ZKSCAN3, ZNF165, ZNF652, ZNF664-RFLNA, ZNF827, ZPR1, ZSCAN31

Column: 41467_2025_56669_MOESM3_ESM.xlsx-Supplementary_Data_3-Gene_refGene
Genes (40): AKR1A1, ATRN, CAPZB, CEP112, DUOX2, EGLN3, EYA4, FDFT1, GLP2R, GOLM1, HIKESHI, HSPA12A, IGF2, IRF5, ITPK1, KANSL1, KLHDC7A, LINC02210-CRHR1, LRMDA, MAPT, MSRA, MTMR9, NHEJ1, NOD1, PDE10A, PDE8B, PPARGC1A, PPM1E, PRKCZ, RAPGEFL1, RBM47, RP1L1, SKA2, SLC9A2, TEX14, TMPRSS6, ULK3, WNT3, XKR6, ZSCAN31
